Paper: PMC4775330
Source: Rummagene, which extracts columns of genes from supplementary tables. Genes are given as human symbols even where the study used another organism, and not in the table's order.

Column: v1.xml-Table_1-Expression_Cell_typese
Genes (10): H1-0, H1-1, H1-10, H1-2, H1-3, H1-4, H1-5, H1-6, H1-7, H1-8
